Paper: PMC12333340
Gene lists read by software from the paper's tables and supplementary files (Rummagene). Names were converted to human gene symbols, whatever the organism studied; row order is not kept.

Column: ja5c09111_si_001.pdf-0-S15
Genes (13): RPS24, RPS25, RPS18, RPS21, RPS27, RPS20, RPS16, RPS28, RPS29, RPS26, RPS17, RPS23, RPS19
